Paper: PMC5960281
Gene lists read by software from the paper's tables and supplementary files (Rummagene). Names were converted to human gene symbols, whatever the organism studied; row order is not kept.

Column: pnas.201714885.nxml--Region
Caption: developing murine diaphragm as well as in murine lungs during critical stages of development (**Table 3**)  Selected prioritized candidate genes from CDH-associated CNV regionsdup 1q41del 17q12DUSP14GGNBP2HNF1BLHX1SYNRG
Genes (5): DUSP14, GGNBP2, HNF1B, LHX1, SYNRG
